Paper: PMC8494118
Source: Rummagene, which extracts columns of genes from supplementary tables. Genes are given as human symbols even where the study used another organism, and not in the table's order.

Column: NIHMS1742451-supplement-Supplementary_Tables.xlsx-STable1-Human_Gene
Caption: RNA interference constructs against candidate genes were obtained from the Bloomington Drosophila Stock Center (**Supplemental Table 1**)
Genes (18): HNRNPA2B1, MYBPH, CCN1, TLE6, SUMO1, STAT1, RBPMS2, DGCR8, DCP2, TIMM44, DROSHA, SLC39A4, TIA1, KRR1, PDHA2, KHDRBS1, CELF1, ITGAX

Column: NIHMS1742451-supplement-Supplementary_Tables.xlsx-STable3-Unnamed_1
Caption: RNA interference constructs against candidate genes were obtained from the Bloomington Drosophila Stock Center (**Supplemental Table 1**)
Genes (31): REDIC1, SPRING1, HGF, TLE6, EBPL, ARHGEF2, H3C8, H2AC8, STAT1, SUMO1, IFT20, TMEM116, CCDC134, SHD, PRKD1, KRR1, HNRNPUL1, DENND4A, GABRG2, H4C6, H4C5, H1-3, GCNT3, SLC35B1, ZNF230, MTMR3, TIA1, H3C7, OTUD5, PERM1, C10orf120

Column: NIHMS1742451-supplement-Supplementary_Tables.xlsx-STable3-Unnamed_5
Caption: RNA interference constructs against candidate genes were obtained from the Bloomington Drosophila Stock Center (**Supplemental Table 1**)
Genes (16): PHB1, DAAM2, PDHA2, ZNF596, H4C6, CUX2, VSTM2A, PANK4, PRKDC, SLC39A4, MIGA2, DAZL, SIAE, REDIC1, CCN1, ZNF619

Column: NIHMS1742451-supplement-Supplementary_Tables.xlsx-STable3-Unnamed_9
Caption: RNA interference constructs against candidate genes were obtained from the Bloomington Drosophila Stock Center (**Supplemental Table 1**)
Genes (26): DENND4A, RABGGTB, NABP1, KIF4A, ZNF485, AGBL4, FNDC3B, SARM1, TLE6, PAX3, ACAN, ANAPC5, ARHGEF2, TM2D3, MYBPH, GABRD, RBPMS2, ITGAX, C1S, TNFSF15, SNIP1, NDUFAF4, TRPV2, OTUD5, MTMR4, SPIRE2
